Paper: PMC10797671
Gene lists read by software from the paper's tables and supplementary files (Rummagene). Names were converted to human gene symbols, whatever the organism studied; row order is not kept.

Column: ijmsv21p0496.nxml-Table_1-Gene_name
Genes (40): AIM2 CASP1 CASP3 CASP4 CASP5 CASP6 CASP8 CASP9 ELANE GPX4 GSDMA GSDMB GSDMC GSDMD GSDME GZMA GZMB HMGB1 IL18 IL1B IL6 LDHA LDHB MEFV NINJ1 NLRC4 NLRP1 NLRP2 NLRP3 NLRP6 NLRP7 NOD1 NOD2 PJVK PLCG1 PRKACA PYCARD SCAF11 TIRAP TNF
